Paper: PMC4416811
Source: Rummagene, which extracts columns of genes from supplementary tables. Genes are given as human symbols even where the study used another organism, and not in the table's order.

Column: pgen.1005127.s001.xlsx-Table_S15-Unnamed_1
Caption: and genes to human genome build hg19. Consequently, there are errors in Table 5, **S15 Table**  Statistically significant aggressive disease-associated haplotypes for QTL candidate genes in the CGEMS prostate cancer cohort.(XLSX)  Click here for additional data file
Genes (10): CCL19, CXCL14, GPLD1, GZF1, H1-1, ITGAX, LPCAT2, MOB3B, NSFL1C, ORC3
